Source: Rummagene, which extracts columns of genes from supplementary tables. Genes are given as human symbols even where the study used another organism, and not in the table's order.

Genes (12): ANAPC15, ANAPC13, ANAPC16, CDC16, CDC27, APC2, CDC26, CDK1, ANAPC5, CDC23, ANAPC11, ANAPC10
Column: 41467_2024_55669_MOESM3_ESM.xlsx-quantified_APC_protein_in_vitro-Gene_names

Paper: PMC11747444
